Source: Rummagene, which extracts columns of genes from supplementary tables. Genes are given as human symbols even where the study used another organism, and not in the table's order.

Genes (13): CEP112, COBL, ECH1, EVI2B, GRIP1, GUF1, KIF21B, KLF4, NAXD, PAX8, STK3, TNNI2, ZRANB3
Column: 13148_2021_Article_1108.nxml--Gene_name
Caption: LIM status in these CRC patients. A total of 105 DMRs (methylation differences ≥ **2**)  Annotation of the 23 predictive DMRs identified using 59 primary CRC tumor samplesTNNI2PAX8AC011298GUF1KLF4EVI2BCEP112KIF21BGRIP1NAXDECH1ZRANB3COBLRP11-1102P16.1KB-1458E12.1RP11-616M22.7

Genes (107): ACACA, ACR, AGAP3, AGBL1, ALOX5AP, AMZ1, ANKRD53, ANO4, APOBEC3A, ARHGEF1, ASAP1, C1QTNF6, C6orf118, CCL28, CCR7, CD151, CFAP65, CHI3L2, CLEC2L, CLEC5A, COMMD5, COPZ2, CORO2B, CPZ, CRHBP, CRTAM, CRYGB, CRYL1, CST2, CUBN, DEFA4, DISC1, ECRG4, EFNA1, ESRRB, EXOSC9, FBXW10B, FREM1, FYN, GABBR1, GARIN1B, GJD3, GPR171, GRAP2, GRIP1, GUF1, GZMB, H1-1, HDAC7, HHAT, HLA-DQA1, HMGB4, IFITM3, IGSF3, IL6R, KCNAB2, KCNN1, KCP, KRT33B, KRT35, KRTAP1-3, LCN2, LRIT2, MED12L, MOCS1, MTIF3, NKX6-3, NPTX2, NRBP1, OR10D3, OR2AG1, OR51G2, OR5AP2, OR5I1, P2RY14, PDGFB, PGLYRP2, PLCH2, PLD4, PLEKHA4, PPP3R2, PRSS37, RCCD1, RIMS1, SDK1, SLC6A18, SNCAIP, SPTBN2, SYT10, SYT6, TAOK3, TAS2R8, TG, TMEM217, TNS1, TOR1A, TPH1, TRMT11, TSPAN9, TSPYL5, TXNIP, UCP1, UEVLD, UPP1, WIPF3, WWTR1, ZNF793
Column: 13148_2021_1108_MOESM3_ESM.xlsx-Table_S2-Unnamed_1
Caption: metastasis (LIM) in CRC patients. These 59 patient samples, as shown in Additional file **3**  Additional file 3: Table S1. Clinical characteristics of the 81 samples from 59 CRC patients included in this study. Table S2. Final 213 prognositc DMRs in Stage II CRC patients. Table S3. Wilcox test results between different age/smoking group for the 213 prognositic DMRs. Table S4. LOOCV model performances. Table S5. Wilcox test results between different age/smoking group for the 23 LIM-predictive DMRs

Paper: PMC8190869
